Paper: PMC11319242
Source: Rummagene, which extracts columns of genes from supplementary tables. Genes are given as human symbols even where the study used another organism, and not in the table's order.

Column: Table_1.xlsx-Figure_2A-Unnamed_0
Genes (42): AAK1 ARF3 ARHGAP31 ATP1A3 BTBD9 CBFA2T3 CLCN6 CNPPD1 COPS7B DCAF10 ELMO1 ERGIC1 FNDC5 GAP43 GDPD4 GNG5 HDGFL3 HNRNPU IKZF4 IL10 KAZN KBTBD8 KCNC4 NDNF NMNAT2 NT5E PEX19 PHF21A PPP2R5D PTGFRN RORA SDK1 SIPA1L1 SMAP2 SMUG1 SNX18 TENT4B TNRC6B USB1 ZBTB34 ZC4H2 ZKSCAN8
